Paper: PMC11006905
Source: Rummagene, which extracts columns of genes from supplementary tables. Genes are given as human symbols even where the study used another organism, and not in the table's order.

Column: 41419_2024_6631_MOESM1_ESM.pdf-0-Antibody
Genes (5): BIRC2, GAPDH, STAT3, XIAP, BIRC3
